Paper: PMC6759764 (part 2 of 2)
Gene lists read by software from the paper's tables and supplementary files (Rummagene). Names were converted to human gene symbols, whatever the organism studied; row order is not kept.

Column: mBio.02016-19-st003.xlsx-Sheet1-SYMBOL
Genes (19): CCL3, CDK2, CTBS, DNAJB5, DUSP1, EBF1, FCRL4, IL4I1, IRF2BPL, MAP3K8, MTMR14, PIGV, PITPNA, PLA1A, PTK2B, SIX2, TIMD4, UBD, ZNF654

Column: mBio.02016-19-st003.xlsx-Sheet1-ILMN_GENE
Genes (18): CCL3, CDK2, CTBS, DNAJB5, DUSP1, EBF1, FCRL4, IL4I1, MAP3K8, MTMR14, PIGV, PITPNA, PLA1A, PTK2B, SIX2, TIMD4, UBD, ZNF654

Column: mBio.02016-19-st003.xlsx-down_fold_1_50-SYMBOL
Genes (37): ACADVL, ALB, ARL14EP, C1orf54, CCL3, CCL3L1, CDK2, CHST4, CTBS, DNAJB5, DUSP1, EBF1, EIF1, FCRL4, GPSM3, IL36G, IL4I1, IRF2BPL, MAP3K8, MSN, MTMR14, PIGV, PITPNA, PLA1A, PRR14, PTK2B, RLBP1, SAMD4B, SIX2, SNAP25, SUOX, TIMD4, TLNRD1, TRADD, UBD, ZNF654, ZSWIM6

Column: mBio.02016-19-st003.xlsx-down_fold_1_50-ILMN_GENE
Genes (34): ACADVL, ALB, CCL3, CCL3L1, CDK2, CHST4, CTBS, DNAJB5, DUSP1, EBF1, EIF1, FCRL4, GPSM3, IL36G, IL4I1, MAP3K8, MSN, MTMR14, PIGV, PITPNA, PLA1A, PRR14, PTK2B, RLBP1, SAMD4B, SIX2, SNAP25, SUOX, TIMD4, TLNRD1, TRADD, UBD, ZNF654, ZSWIM6

Column: mBio.02016-19-st003.xlsx-up_fold_1_5-SYMBOL
Genes (25): ABRACL, ANXA1, ATP1B1, B4GALT1, CCDC34, CD93, CENPF, CHDH, CIDEB, CMSS1, DPYSL3, EGR1, EMP1, EWSR1, F12, FAM117B, HSPE1, IFITM1, LFNG, LPCAT1, MT1G, PAQR7, PIM2, PSAT1, TMEM45A

Column: mBio.02016-19-st003.xlsx-up_fold_1_5-ILMN_GENE
Genes (23): ANXA1, ATP1B1, B4GALT1, CCDC34, CD93, CENPF, CHDH, CIDEB, DPYSL3, EGR1, EMP1, EWSR1, F12, FAM117B, HSPE1, IFITM1, LFNG, LPCAT1, MT1G, PAQR7, PIM2, PSAT1, TMEM45A

Column: mBio.02016-19-st002.xlsx-VirInfKD1_vs_VirInfCtrl-SYMBOL
Genes (1156): A1BG, ABAT, ABCC1, ABCC9, ABCE1, ABCF1, ABHD10, ABHD12B, ABHD14A, ABHD16A, ABHD17A, ABHD17B, ABLIM1, ABRAXAS2, ACADVL, ACAN, ACAP2, ACBD5, ACE, ACER3, ACSL3, ACTL8, ACTR1B, ACY3, ACYP1, ADAM11, ADAM12, ADAM32, ADAMTS18, ADAP1, ADAP2, ADGRE3, ADISSP, ADORA1, ADORA3, ADSS2, AEBP1, AFDN, AK7, AKIP1, AKR1B15, AKR1C8, AKR7L, ALDH5A1, AMER2, ANGEL2, ANKMY1, ANKRD11, ANKRD31, ANKRD36B, ANKRD40CL, ANKRD50, ANKRD52, ANO9, ANXA1, ANXA2R, AOC2, AP1S2, AP5M1, APBB3, APC2, APEH, APOBEC3H, APOC1, APOL3, APPBP2, AQP1, ARCN1, ARF1, ARF4, ARFGEF2, ARG2, ARHGAP21, ARHGAP23, ARHGDIB, ARHGEF15, ARHGEF39, ARL10, ARMC10, ARRB1, ARRDC5, ASIC3, ASL, ASPNAT, ASS1, ATG101, ATMIN, ATN1, ATP2B4, ATP4A, ATP5MF, ATP6V0A2, ATP6V0E2, ATP9A, ATRAID, ATXN2L, AURKAIP1, AZU1, B3GNT3, B3GNT9, BACH2, BAIAP2L1, BBS4, BBX, BCHE, BCL11A, BCL11B, BDKRB2, BEND3, BEX1, BEX2, BLVRB, BMP1, BOLA2, BOLL, BRCA2, BRD7, BSPH1, C11orf68, C14orf39, C19orf38, C1GALT1C1, C1QTNF3, C1orf54, C1orf87, C2CD4B, CABP2, CACNA1I, CACNB2, CALB2, CALCB, CALCOCO1, CALD1, CALHM2, CALHM5, CALML3, CALN1, CAMK2N1, CAMKMT, CAND2, CAPN3, CAPN5, CAPRIN2, CASP4, CASP5, CASP6, CASQ1, CASS4, CAST, CAT, CAV1, CBLN3, CBR3, CBS, CC2D1B, CCDC117, CCDC120, CCDC181, CCDC191, CCDC28B, CCDC34, CCDC40, CCDC97, CCL19, CCL22, CCL3, CCL3L1, CCL3L3, CCN6, CCND2, CCNK, CCP110, CCR7, CCT2, CCT4, CD14, CD164, CD3D, CD3E, CD4, CD53, CD7, CD72, CDC42EP2, CDH2, CDK2, CDKN1C, CEBPB, CENPV, CEP128, CEP295, CEP350, CEP41, CERS5, CES1, CFAP161, CHD2, CHD6, CHDH, CHIC1, CHIC2, CHMP6, CHST14, CHST4, CHSY1, CIART, CIDEB, CIMAP2, CIRBP, CISD1, CLDN22, CLDN24, CLIC5, CLK1, CLMP, CLPSL1, CLRN3, CLTA, CMC1, CMSS1, CMTM4, CNKSR3, CNST, CNTN3, COA7, COL16A1, COL19A1, COPS7B, COPZ1, COQ3, COXFA4L3, CPNE9, CREG1, CRYBA1, CSF1R, CSF2RB, CSH1, CSNK1A1L, CSNK1D, CSNK1E, CSNK1G1, CSNK2A2, CSNK2B, CST6, CSTPP1, CT45A5, CTAG1A, CTAGE4, CTBP2, CTDSP2, CTR9, CTXN1, CUL4A, CWC25, CXCL3, CYB561A3, CYBB, CYP20A1, CYP26A1, CYP26B1, CYTH2, CYTH4, DCAF12L1, DCAF13, DCPH1, DCUN1D5, DDHD1, DDR1, DDX19B, DDX23, DEDD, DEF6, DEFA5, DEFB132, DENND5A, DGCR6, DGKA, DGKB, DHRS12, DHX30, DIAPH1, DIO2, DKK3, DLX4, DMD, DMRT2, DMRTB1, DNAH2, DNAJB1, DNAJB5, DNPEP, DNPH1, DOCK11, DPYSL3, DTNA, DTNBP1, DUSP1, DUSP10, DUSP8, DUT, DYNLT2B, DYRK1A, ECI2, ECPAS, EEF1A1, EEF1AKMT1, EFCAB6, EFEMP1, EGFR, EIF1, EIF3E, EIF3L, ELOVL4, EMG1, EMP1, ENDOD1, ENKUR, ENOSF1, ENTREP2, EOLA1, EOMES, EPHA3, EPM2A, EPN2, ERBB2, ERC1, ERCC3, ERMP1, ERN1, ERP29, ETF1, ETFDH, ETV5, EVA1A, EVC, EXOC6, EXOSC2, EXT2, EYA4, EZH2, F12, F2, FAHD1, FAM107B, FAM117B, FAM168B, FAM229B, FAM234A, FAM241A, FAM53A, FAM86B1, FAM9C, FANCG, FANK1, FASN, FASTKD3, FBL, FBLN1, FBXO30, FBXO7, FBXW8, FCRL4, FERMT1, FGF4, FGF6, FGR, FH, FHOD1, FKBP4, FNDC11, FOXA1, FOXD4L1, FOXN2, FOXO1, FOXO6, FOXR1, FREM3, FRG1, FRMD6, FRMPD2, G3BP2, GAB1, GAB2, GABARAPL2, GABRA1, GABRQ, GABRR2, GAD1, GAK, GALR2, GANC, GAR1, GAS2, GASK1B, GBA3, GBP2, GCLC, GFM1, GFM2, GJA4, GKAP1, GLI1, GLIPR1, GLIPR2, GMEB1, GMNN, GMPPA, GNAO1, GPAA1, GPATCH2, GPD2, GPHRB, GPR183, GPR37, GPSM3, GRAMD1A, GRIN1, GSTM4, GSTO1, GTF2H1, GTPBP10, GYG1, HAAO, HCCS, HCFC1R1, HCN4, HDAC1, HDAC4, HHIP, HIF1AN, HINFP, HINT2, HLA-A, HLA-B, HLA-C, HLA-DRA, HLA-F, HMBS, HMGA1, HMGB1, HNRNPF, HNRNPU, HNRNPUL2, HOXC6, HOXD1, HSFY1, HSPA5, HSPB1, HSPD1, ICE1, ID3, IER5, IFI27, IFI27L1, IFI27L2, IFI30, IFITM1, IFNA5, IFNLR1, IFT88, IGBP1, IGFBP5, IKZF4, IL17RB, IL20RB, IL27RA, IL3, IL36B, IL36G, IL4I1, IL4R, ILK, IMPA2, INF2, ING5, INSL3, INTS2, INTS3, IQGAP2, IQSEC2, IRAG1, ITFG1, ITGA3, ITGAV, ITGB1, ITGB5, ITM2B, IVNS1ABP, JAKMIP1, JSRP1, KCND3, KCNMB3, KCTD5, KCTD6, KCTD9, KDM2B, KEAP1, KGD4, KHSRP, KIAA1614, KIAA1755, KICS2, KIF3B, KITLG, KLF5, KLF6, KLHDC8B, KLHDC9, KLK1, KRT20, KRT27, KRT4, KRT77, KRT85, KRTAP12-1, KRTAP12-3, KYAT3, L3MBTL1, L3MBTL4, LACTB, LAMA1, LAPTM5, LARP4, LARP4B, LARP6, LAT, LDHA, LEFTY1, LFNG, LGALS9B, LINGO1, LIPA, LMAN2L, LMO3, LOXL1, LOXL3, LPCAT4, LPO, LRP1, LRRC61, LRRC73, LRRC8B, LRRN2, LSM1, LSM11, LSM2, LSM5, LTK, LUZP1, LYAR, LYZ, LYZL2, MACIR, MACROH2A1, MAFG, MAGEA6, MAGED1, MAGED2, MAGI1, MALT1, MANBAL, MANEAL, MAP3K19, MAP3K8, MAPKAPK2, MARS2, MASTL, MATK, MATN3, MBD3L1, MCFD2, MCPH1, MCUB, MDGA1, ME2, MED21, MESD, METTL25B, MGAM, MGAT4B, MICOS10, MKKS, MLKL, MLLT11, MMD, MMEL1, MOBP, MOSMO, MPC1, MPDZ, MPHOSPH10, MPST, MRC1, MRGPRX2, MRPL11, MRPL4, MS4A3, MSN, MSRA, MSRB2, MT1E, MT1F, MT1G, MTFP1, MTMR2, MTMR8, MTR, MYG1, MYO18A, MYO1C, MYO5A, MYO7B, NAAA, NANOS3, NAPA, NBEAL1, NBN, NBPF14, NCAPG2, NCKAP1, NCOA5, NDNF, NDUFAB1, NDUFAF2, NDUFS2, NDUFS7, NEK7, NEMP1, NENF, NET1, NFE2L3, NFIB, NFKBIA, NIP7, NIPAL3, NIT1, NKIRAS2, NME1, NME6, NOC3L, NOCT, NOP10, NOP14, NPDC1, NPL, NR2E3, NSDHL, NSMAF, NSUN5, NT5DC3, NUB1, NUDCD1, NUDCD3, NUDT13, NUDT22, NUDT7, NUP37, NUP62CL, NUS1, NUTM1, NUTM2A, NXF1, OASL, OCIAD2, OCSTAMP, OGDH, OGFOD1, OLIG2, ONECUT1, OR10R2, OR13C2, OR13D1, OR2G3, OR52I2, OR56A3, OR5D18, OR5I1, OR5T2, OR6S1, OR9A2, ORC2, OSBPL6, OTX2, OVCH1, OXR1, P2RX4, P2RY11, P2RY14, P3H2, PABPC1, PABPC1L, PABPC4, PAF1, PANK1, PANX2, PAPOLA, PAQR7, PAQR8, PARP10, PARPBP, PATZ1, PCDH7, PCDHA7, PCDHAC2, PCGF5, PCGF6, PCNT, PCSK7, PCSK9, PCYT1A, PDCD11, PDE4B, PDPR, PDSS1, PDXDC1, PDZD7, PEAK3, PEDS1-UBE2V1, PEF1, PERM1, PERP, PEX11B, PEX19, PEX2, PEX6, PFKFB2, PFKFB3, PFKL, PGBD2, PGK1, PGM3, PGM5, PHF12, PHF14, PHF3, PHF6, PHGDH, PHKG2, PIAS1, PIGN, PIGT, PIGZ, PIK3IP1, PIK3R4, PIPOX, PITPNA, PKN1, PLA1A, PLA2G2F, PLCG1, PLCL1, PLEK, PLEKHA7, PLPP1, PLS3, PMP22, PNO1, PNPLA8, POGLUT1, POLE3, POLG, POLR3A, POLR3B, POMP, PON1, POPDC2, POPDC3, POU2F3, PPARD, PPFIBP1, PPM1D, PPM1M, PPP1R10, PPP1R12B, PPP2CB, PPP2R5B, PPP2R5D, PPP3CA, PPP4R3B, PRAMEF4, PRKAB1, PRKAG1, PRKD1, PRLR, PRM2, PRMT2, PROKR1, PROX2, PRPF31, PRPH, PRR13, PRR14, PSAT1, PSMB1, PTBP2, PTGER3, PTK2B, PTPA, PTPN1, PTPN20, PTPN6, PTPRJ, PTTG1IP, RAB37, RAB5B, RAB5IF, RABGGTB, RAD21, RAD51D, RAD54B, RADX, RAI2, RAPGEF3, RASGRP2, RASSF1, RASSF7, RBM23, RBM28, RBM5, RBMS1, RCCD1, RDH14, REEP1, REEP5, RETREG2, RFC3, RFT1, RFX4, RGL1, RHBDD2, RHBDF2, RHOXF2B, RIDA, RIF1, RIOK1, RIOK2, RIPK3, RLBP1, RNASEH2C, RNF144A, RNF40, RNF5, ROCK1, RORB, RPL10L, RPL14, RPL23, RPL26L1, RPL35, RPL8, RPN1, RPP40, RPS27, RPS6KL1, RRN3, RRP15, RS1, RSPH3, RSRC1, RTKN2, S100A10, S100A6, SACS, SAMD4B, SAMD9L, SASH3, SAXO6, SBK1, SCN1B, SCP2, SCRN2, SDC4, SDF2L1, SDHAF3, SEC14L1, SEC31A, SEMA4B, SEMA4F, SEPHS1, SERBP1, SERF1B, SERF2, SERINC3, SERPINB4, SERPING1, SESN3, SFN, SFPQ, SGK3, SGSM1, SH3BGRL3, SH3RF2, SHC1, SIK1, SIK3, SIL1, SIRPA, SIRPG, SIX2, SIX3, SKA2, SKIC3, SKP1, SLBP, SLC10A4, SLC16A9, SLC17A6, SLC22A1, SLC22A23, SLC25A20, SLC25A31, SLC25A38, SLC25A44, SLC26A6, SLC26A7, SLC27A5, SLC30A5, SLC30A6, SLC31A1, SLC33A2, SLC34A1, SLC36A1, SLC38A2, SLC38A6, SLC39A1, SLC39A8, SLC3A1, SLC4A3, SLC5A6, SLC61A1, SLC6A20, SLC9A4, SLCO3A1, SLFN11, SLFN5, SLX9, SMAD1, SMAD5, SMAP2, SMIM19, SMIM43, SMPD1, SMS, SNAI2, SNAP25, SNRPB, SOWAHC, SOX11, SP140, SPATS2, SPIN4, SPTB, SRL, SRP68, SS18, SSBP2, SSBP4, SSH3, SSTR4, SSX3, SSX4B, ST3GAL1, STARD13, STARD5, STC2, STING1, STK24, STK38, STK39, STPG3, STX5, STYXL1, SUMF2, SUOX, SUPT4H1, SURF1, SUSD2, SUSD6, SUV39H1, SUV39H2, SYCN, SYN2, SYNE3, SYNPO2, TAAR1, TACC3, TADA3, TAF11, TAFA3, TANC2, TARS1, TAS1R2, TAS1R3, TBC1D24, TBX18, TCERG1, TCP1, TCTN3, TDP2, TENT5C, TERF1, TEX14, TGFB2, TGFBR2, THEM6, THPO, TIGD1, TIMD4, TIMM8A, TIPARP, TMCO5A, TMEM132E, TMEM141, TMEM151A, TMEM187, TMEM196, TMEM203, TMEM209, TMEM218, TMEM255A, TMEM33, TMEM45A, TMEM59L, TMEM8B, TMEM97, TMEM98, TMTC2, TNFRSF19, TNIP3, TOMM20, TPD52L3, TRAF1, TRAK1, TRAPPC1, TRIB3, TRIM10, TRIM14, TRIM38, TRIM41, TRIM44, TRIP10, TRIP4, TRPV1, TSBP1, TSEN15, TSPAN11, TSPAN18, TSPAN3, TSPAN33, TSPO, TSPYL2, TSSK2, TTC5, TTC9C, TTF2, TTLL1, TTLL5, TUBAL3, TULP4, TUSC3, TWF2, TXNDC9, TYROBP, U2AF2, UBA1, UBA5, UBA52, UBC, UBD, UBE2E1, UBE2H, UBE2L6, UBE2V1, UBE2Z, UBR5, UBTF, UCP2, UFM1, UNC45A, UQCC3, URI1, USF1, USP10, USP22, USP48, UTP14A, VAMP1, VAMP3, VAMP5, VARS2, VASH2, VDAC3, VNN1, VPS33A, VPS36, VPS37D, VPS8, WAPL, WARS1, WASF2, WASHC2C, WDPCP, WDR7, WDR91, WIPI1, WIPI2, WNT7B, WRN, WSB2, WTAP, WWC3, XPO6, XPR1, XRCC6, YIPF1, YKT6, YWHAH, ZBTB11, ZBTB18, ZBTB24, ZBTB42, ZC3H7A, ZC3HAV1, ZDHHC18, ZDHHC3, ZFP1, ZFP64, ZIC4, ZNF136, ZNF17, ZNF2, ZNF207, ZNF215, ZNF275, ZNF296, ZNF319, ZNF385C, ZNF428, ZNF529, ZNF556, ZNF564, ZNF580, ZNF586, ZNF599, ZNF621, ZNF625, ZNF644, ZNF669, ZNF714, ZNF76, ZNF771, ZNF787, ZNFX1, ZNG1F, ZPBP, ZSWIM6

Column: mBio.02016-19-st002.xlsx-VirInfKD1_vs_VirInfCtrl-ILMN_GENE
Genes (1097): A1BG, ABAT, ABCC1, ABCC9, ABCE1, ABCF1, ABHD10, ABHD12B, ABHD14A, ABHD16A, ABHD17A, ABHD17B, ABLIM1, ABRAXAS2, ACADVL, ACAN, ACAP2, ACBD5, ACE, ACER3, ACSL3, ACTL8, ACTR1B, ACY3, ACYP1, ADAM11, ADAM12, ADAM32, ADAMTS18, ADAP1, ADAP2, ADGRE3, ADORA1, ADORA3, ADSS2, AEBP1, AFDN, AK7, AKR1B15, AKR1C8, AKR7L, ALDH5A1, AMER2, ANGEL2, ANKMY1, ANKRD11, ANKRD31, ANKRD36B, ANKRD50, ANKRD52, ANO9, ANXA1, AOC2, AP1S2, AP5M1, APBB3, APC2, APEH, APOBEC3H, APOC1, APOL3, APPBP2, AQP1, ARCN1, ARF1, ARF4, ARFGEF2, ARG2, ARHGAP21, ARHGAP23, ARHGDIB, ARHGEF15, ARL10, ARMC10, ARRB1, ARRDC5, ASIC3, ASL, ASPNAT, ASS1, ATMIN, ATN1, ATP2B4, ATP4A, ATP5MF, ATP6V0A2, ATP6V0E2, ATP9A, ATXN2L, AURKAIP1, AZU1, B3GNT3, B3GNT9, BACH2, BAIAP2L1, BBS4, BBX, BCHE, BCL11A, BCL11B, BDKRB2, BEND3, BEX1, BEX2, BLVRB, BMP1, BOLA2, BOLL, BRCA2, BRD7, BSPH1, C1GALT1C1, C1QTNF3, C2CD4B, CABP2, CACNA1I, CACNB2, CALB2, CALCB, CALCOCO1, CALD1, CALHM2, CALML3, CALN1, CAMK2N1, CAND2, CAPN3, CAPN5, CAPRIN2, CASP4, CASP5, CASP6, CASQ1, CASS4, CAST, CAT, CAV1, CBLN3, CBR3, CBS, CC2D1B, CCDC117, CCDC120, CCDC191, CCDC28B, CCDC34, CCDC40, CCDC97, CCL19, CCL22, CCL3, CCL3L1, CCL3L3, CCN6, CCND2, CCNK, CCP110, CCR7, CCT2, CCT4, CD14, CD164, CD3D, CD3E, CD4, CD53, CD7, CD72, CDC42EP2, CDH2, CDK2, CDKN1C, CEBPB, CENPV, CEP295, CEP350, CEP41, CERS5, CES1, CHD2, CHD6, CHDH, CHIC1, CHIC2, CHMP6, CHST14, CHST4, CHSY1, CIDEB, CIRBP, CISD1, CLDN22, CLDN24, CLIC5, CLK1, CLMP, CLRN3, CLTA, CMC1, CMTM4, CNKSR3, CNTN3, COL16A1, COL19A1, COPS7B, COPZ1, COQ3, CPNE9, CREG1, CRYBA1, CSF1R, CSF2RB, CSH1, CSNK1A1L, CSNK1D, CSNK1E, CSNK1G1, CSNK2A2, CSNK2B, CST6, CT45A5, CTAG1A, CTAGE4, CTBP2, CTDSP2, CTR9, CTXN1, CUL4A, CWC25, CXCL3, CYB561A3, CYBB, CYP20A1, CYP26A1, CYP26B1, CYTH2, CYTH4, DCAF12L1, DCAF13, DCUN1D5, DDHD1, DDR1, DDX19B, DDX23, DEDD, DEF6, DEFA5, DEFB132, DENND5A, DGCR6, DGKA, DGKB, DHRS12, DHX30, DIAPH1, DIO2, DKK3, DLX4, DMD, DMRT2, DMRTB1, DNAH2, DNAJB1, DNAJB5, DNPEP, DOCK11, DPYSL3, DTNA, DTNBP1, DUSP1, DUSP10, DUSP8, DUT, DYNLT2B, DYRK1A, ECI2, ECPAS, EEF1A1, EEF1AKMT1, EFCAB6, EFEMP1, EGFR, EIF1, EIF3E, EIF3L, ELOVL4, EMG1, EMP1, ENDOD1, ENKUR, ENOSF1, ENTREP2, EOMES, EPHA3, EPM2A, EPN2, ERBB2, ERC1, ERCC3, ERMP1, ERN1, ERP29, ETF1, ETFDH, ETV5, EVA1A, EVC, EXOC6, EXOSC2, EXT2, EYA4, EZH2, F12, F2, FAHD1, FAM107B, FAM117B, FAM168B, FAM234A, FAM53A, FAM86B1, FAM9C, FANCG, FANK1, FASN, FASTKD3, FBL, FBLN1, FBXO30, FBXO7, FBXW8, FCRL4, FERMT1, FGF4, FGF6, FGR, FH, FHOD1, FKBP4, FOXA1, FOXD4L1, FOXN2, FOXO1, FOXO6, FOXR1, FREM3, FRG1, FRMD6, FRMPD2, G3BP2, GAB1, GAB2, GABARAPL2, GABRA1, GABRQ, GABRR2, GAD1, GAK, GALR2, GANC, GAR1, GAS2, GBA3, GBP2, GCLC, GFM1, GFM2, GJA4, GKAP1, GLI1, GLIPR1, GLIPR2, GMEB1, GMNN, GMPPA, GNAO1, GPAA1, GPATCH2, GPD2, GPHRB, GPR183, GPR37, GPSM3, GRAMD1A, GRIN1, GSTM4, GSTO1, GTF2H1, GTPBP10, GYG1, HAAO, HCCS, HCFC1R1, HCN4, HDAC1, HDAC4, HHIP, HIF1AN, HINFP, HINT2, HLA-A, HLA-B, HLA-C, HLA-DRA, HLA-F, HMBS, HMGA1, HMGB1, HNRNPF, HNRNPU, HNRNPUL2, HOXC6, HOXD1, HSFY1, HSPA5, HSPB1, HSPD1, ICE1, ID3, IER5, IFI27, IFI27L1, IFI27L2, IFI30, IFITM1, IFNA5, IFNLR1, IFT88, IGBP1, IGFBP5, IKZF4, IL17RB, IL20RB, IL27RA, IL3, IL36B, IL36G, IL4I1, IL4R, ILK, IMPA2, ING5, INSL3, INTS2, INTS3, IQGAP2, IQSEC2, IRAG1, ITFG1, ITGA3, ITGAV, ITGB1, ITGB5, ITM2B, IVNS1ABP, JAKMIP1, JSRP1, KCND3, KCNMB3, KCTD5, KCTD6, KCTD9, KDM2B, KEAP1, KGD4, KHSRP, KIAA1614, KIAA1755, KIF3B, KITLG, KLF5, KLF6, KLHDC8B, KLHDC9, KLK1, KRT20, KRT27, KRT4, KRT77, KRT85, KRTAP12-1, KRTAP12-3, KYAT3, L3MBTL1, L3MBTL4, LACTB, LAMA1, LAPTM5, LARP4, LARP4B, LARP6, LAT, LDHA, LEFTY1, LFNG, LGALS9B, LINGO1, LIPA, LMAN2L, LMO3, LOXL1, LOXL3, LPCAT4, LPO, LRP1, LRRC61, LRRC8B, LRRN2, LSM1, LSM11, LSM2, LSM5, LTK, LUZP1, LYAR, LYZ, LYZL2, MACROH2A1, MAFG, MAGEA6, MAGED1, MAGED2, MAGI1, MALT1, MANBAL, MANEAL, MAP3K19, MAP3K8, MAPKAPK2, MARS2, MASTL, MATK, MATN3, MBD3L1, MCFD2, MCPH1, MCUB, MDGA1, ME2, MED21, MESD, MGAM, MGAT4B, MKKS, MLKL, MLLT11, MMD, MMEL1, MOBP, MPC1, MPDZ, MPHOSPH10, MPST, MRC1, MRGPRX2, MRPL11, MRPL4, MS4A3, MSN, MSRA, MSRB2, MT1E, MT1F, MT1G, MTFP1, MTMR2, MTMR8, MTR, MYO18A, MYO1C, MYO5A, MYO7B, NAAA, NANOS3, NAPA, NBEAL1, NBN, NBPF14, NCAPG2, NCKAP1, NCOA5, NDUFAB1, NDUFAF2, NDUFS2, NDUFS7, NEK7, NEMP1, NENF, NET1, NFE2L3, NFIB, NFKBIA, NIP7, NIPAL3, NIT1, NKIRAS2, NME1, NME6, NOC3L, NOCT, NOP10, NOP14, NPDC1, NPL, NR2E3, NSDHL, NSMAF, NSUN5, NT5DC3, NUB1, NUDCD1, NUDCD3, NUDT13, NUDT22, NUDT7, NUP37, NUP62CL, NUS1, NUTM2A, NXF1, OASL, OCIAD2, OGDH, OGFOD1, OLIG2, ONECUT1, OR10R2, OR13C2, OR13D1, OR2G3, OR52I2, OR56A3, OR5D18, OR5I1, OR5T2, OR6S1, OR9A2, ORC2, OSBPL6, OTX2, OVCH1, OXR1, P2RX4, P2RY11, P2RY14, P3H2, PABPC1, PABPC1L, PABPC4, PAF1, PANK1, PANX2, PAPOLA, PAQR7, PAQR8, PARP10, PATZ1, PCDH7, PCDHA7, PCDHAC2, PCGF5, PCGF6, PCNT, PCSK7, PCSK9, PCYT1A, PDCD11, PDE4B, PDPR, PDSS1, PDXDC1, PDZD7, PEDS1-UBE2V1, PEF1, PERP, PEX11B, PEX19, PEX2, PEX6, PFKFB2, PFKFB3, PFKL, PGBD2, PGK1, PGM3, PGM5, PHF12, PHF14, PHF3, PHF6, PHGDH, PHKG2, PIAS1, PIGN, PIGT, PIGZ, PIK3IP1, PIK3R4, PIPOX, PITPNA, PKN1, PLA1A, PLA2G2F, PLCG1, PLCL1, PLEK, PLEKHA7, PLPP1, PLS3, PMP22, PNO1, PNPLA8, POGLUT1, POLE3, POLG, POLR3A, POLR3B, POMP, PON1, POPDC2, POPDC3, POU2F3, PPARD, PPFIBP1, PPM1D, PPM1M, PPP1R10, PPP1R12B, PPP2CB, PPP2R5B, PPP2R5D, PPP3CA, PPP4R3B, PRAMEF4, PRKAB1, PRKAG1, PRKD1, PRLR, PRM2, PRMT2, PROKR1, PROX2, PRPF31, PRPH, PRR13, PRR14, PSAT1, PSMB1, PTBP2, PTGER3, PTK2B, PTPA, PTPN1, PTPN20, PTPN6, PTPRJ, PTTG1IP, RAB37, RAB5B, RABGGTB, RAD21, RAD51D, RAD54B, RAI2, RAPGEF3, RASGRP2, RASSF1, RASSF7, RBM23, RBM28, RBM5, RBMS1, RCCD1, RDH14, REEP1, REEP5, RETREG2, RFC3, RFT1, RFX4, RGL1, RHBDD2, RHBDF2, RHOXF2B, RIDA, RIF1, RIOK1, RIOK2, RIPK3, RLBP1, RNASEH2C, RNF144A, RNF40, RNF5, ROCK1, RORB, RPL10L, RPL14, RPL23, RPL26L1, RPL35, RPL8, RPN1, RPP40, RPS27, RPS6KL1, RRN3, RRP15, RS1, RSPH3, RSRC1, RTKN2, S100A10, S100A6, SACS, SAMD4B, SAMD9L, SASH3, SAXO6, SBK1, SCN1B, SCP2, SCRN2, SDC4, SDF2L1, SDHAF3, SEC14L1, SEC31A, SEMA4B, SEMA4F, SEPHS1, SERBP1, SERF1B, SERF2, SERINC3, SERPINB4, SERPING1, SESN3, SFN, SFPQ, SGK3, SGSM1, SH3BGRL3, SH3RF2, SHC1, SIK1, SIK3, SIL1, SIRPA, SIRPG, SIX2, SIX3, SKA2, SKIC3, SKP1, SLBP, SLC10A4, SLC16A9, SLC17A6, SLC22A1, SLC25A20, SLC25A31, SLC25A38, SLC25A44, SLC26A6, SLC26A7, SLC27A5, SLC30A5, SLC30A6, SLC31A1, SLC33A2, SLC34A1, SLC36A1, SLC38A2, SLC38A6, SLC39A1, SLC39A8, SLC3A1, SLC4A3, SLC5A6, SLC61A1, SLC6A20, SLC9A4, SLCO3A1, SLFN11, SLFN5, SMAD1, SMAD5, SMAP2, SMIM43, SMPD1, SMS, SNAI2, SNAP25, SNRPB, SOWAHC, SOX11, SP140, SPATS2, SPIN4, SPTB, SRL, SRP68, SS18, SSBP2, SSBP4, SSH3, SSTR4, SSX3, SSX4B, ST3GAL1, STARD13, STARD5, STC2, STING1, STK24, STK38, STK39, STX5, STYXL1, SUMF2, SUOX, SUPT4H1, SURF1, SUSD2, SUSD6, SUV39H1, SUV39H2, SYCN, SYN2, SYNPO2, TAAR1, TACC3, TADA3, TAF11, TAFA3, TANC2, TARS1, TAS1R2, TAS1R3, TBC1D24, TBX18, TCERG1, TCP1, TCTN3, TDP2, TENT5C, TERF1, TEX14, TGFB2, TGFBR2, THPO, TIGD1, TIMD4, TIMM8A, TIPARP, TMCO5A, TMEM132E, TMEM141, TMEM151A, TMEM187, TMEM196, TMEM203, TMEM209, TMEM218, TMEM255A, TMEM33, TMEM45A, TMEM8B, TMEM97, TMEM98, TMTC2, TNFRSF19, TNIP3, TOMM20, TPD52L3, TRAF1, TRAK1, TRAPPC1, TRIB3, TRIM10, TRIM14, TRIM38, TRIM41, TRIM44, TRIP10, TRIP4, TRPV1, TSEN15, TSPAN11, TSPAN18, TSPAN3, TSPAN33, TSPO, TSPYL2, TSSK2, TTC5, TTC9C, TTF2, TTLL1, TTLL5, TUBAL3, TULP4, TUSC3, TWF2, TXNDC9, TYROBP, U2AF2, UBA1, UBA5, UBA52, UBC, UBD, UBE2E1, UBE2H, UBE2L6, UBE2V1, UBE2Z, UBR5, UBTF, UCP2, UFM1, UNC45A, USF1, USP10, USP22, USP48, UTP14A, VAMP1, VAMP3, VAMP5, VARS2, VASH2, VDAC3, VNN1, VPS33A, VPS36, VPS37D, VPS8, WAPL, WARS1, WASF2, WASHC2C, WDR7, WDR91, WIPI1, WIPI2, WNT7B, WRN, WSB2, WTAP, WWC3, XPO6, XPR1, XRCC6, YIPF1, YKT6, YWHAH, ZBTB11, ZBTB18, ZBTB24, ZBTB42, ZC3H7A, ZC3HAV1, ZDHHC18, ZDHHC3, ZFP1, ZFP64, ZIC4, ZNF136, ZNF17, ZNF2, ZNF207, ZNF215, ZNF275, ZNF296, ZNF319, ZNF385C, ZNF428, ZNF529, ZNF556, ZNF564, ZNF580, ZNF586, ZNF599, ZNF621, ZNF625, ZNF644, ZNF669, ZNF714, ZNF76, ZNF771, ZNF787, ZNFX1, ZNG1F, ZPBP, ZSWIM6

Column: mBio.02016-19-st002.xlsx-Sheet1-SYMBOL; mBio.02016-19-st002.xlsx-Sheet1-ILMN_GENE; mBio.02016-19-st002.xlsx-Sheet2-SYMBOL; mBio.02016-19-st002.xlsx-Sheet2-ILMN_GENE
Genes (14): CCL3L1, CCL3L3, CDK2, COPZ1, DNAJB1, FCRL4, IL36G, MAP3K8, PITPNA, PTK2B, SUOX, TSPAN18, TUBAL3, UBD

Column: mBio.02016-19-st002.xlsx-down_fold_1_50-SYMBOL; mBio.02016-19-st002.xlsx-down_fold_1_50-ILMN_GENE
Genes (26): ATP2B4, CCL3L1, CCL3L3, CDK2, CHST4, COPZ1, CTDSP2, DNAJB1, DUSP1, FBXO7, FCRL4, HLA-F, IL36G, IL4I1, MAP3K8, MAPKAPK2, MSN, PITPNA, PLA1A, PTK2B, RLBP1, RNF5, SUOX, TSPAN18, TUBAL3, UBD

Column: mBio.02016-19-st002.xlsx-up_fold_1_5-SYMBOL
Genes (25): ANXA1, APOC1, CALB2, CIDEB, CMSS1, CTXN1, DPYSL3, F12, FAM117B, FASN, GAR1, HMGB1, IFITM1, IL27RA, KHSRP, LSM5, MCUB, MT1G, PSAT1, S100A10, SLC39A8, SPIN4, TMEM45A, TNIP3, UBE2E1

Column: mBio.02016-19-st002.xlsx-up_fold_1_5-ILMN_GENE
Genes (24): ANXA1, APOC1, CALB2, CIDEB, CTXN1, DPYSL3, F12, FAM117B, FASN, GAR1, HMGB1, IFITM1, IL27RA, KHSRP, LSM5, MCUB, MT1G, PSAT1, S100A10, SLC39A8, SPIN4, TMEM45A, TNIP3, UBE2E1
